Paper: PMC8439024 (part 2 of 4)
Source: Rummagene, which extracts columns of genes from supplementary tables. Genes are given as human symbols even where the study used another organism, and not in the table's order.

Column: 12863_2021_992_MOESM3_ESM.xlsx-Additional_file_3_BEC_DE-Unnamed_1
Genes (2269): ADAR, SLC7A5, METRN, ACTMAP, SMOX, LEO1, CAV1, BPNT2, POSTN, HDAC9, GYS1, ELF4, MIMS1, SLC25A10, MAPKAP1, SYAP1, GSTM1, KIAA1549L, USP28, JCAD, RP9, GTSE1, IL1B, HUWE1, INPP1, FDXR, KCTD7, TFPI, ARHGAP29, XPC, H3C8, PCK2, CPEB2, TCIM, SERPINH1, SEC13, LIPG, ADM, DHX37, HHIP, ZNF880, KPTN, CLMB, VPS13C, PLA2G4A, FILIP1L, EVI5, RAB3B, ROGDI, NEDD8-MDP1, ZNF592, MGMT, MRC2, SCLY, PPP1R37, CCNB1, RAP2A, ZNF468, JAK2, CERCAM, NAA38, TOP2A, HECA, ZNF133, HSPA5, TCEA1, GOPC, TUSC2, RBM24, TUBB3, CKAP4, SPARC, PNKD, SMG7, MBIP, CCDC68, NEK3, ZC3H10, GPR137, ARL1, PLVAP, NCKIPSD, DBNDD1, PDLIM2, NFKBIZ, APLN, MAP3K6, ENO1, FBXO31, KIAA1671, DHCR24, TCP11L2, LIMK2, PLD2, ANKRD1, CHST2, LIF, GSTP1, NAP1L5, ALKBH6, HADH, ZNF140, RRM2B, PTX3, ARAP3, MOSPD3, COG5, TAF13, INO80B, LDAF1, MAGED1, TRIM14, MMP16, ZNF677, MICB, ADM2, TRIM36, OSBPL6, TIMM44, FOXO1, H1-5, PDE8A, CRYL1, LPIN2, KIAA0930, OARD1, CSF1, LAMC1, SKA1, SYNE3, SLC31A2, HPCAL1, SLC12A2, CCDC80, PDK1, PLIN3, HSPA1A, CFAP97, PMP22, HMGA2, SECISBP2, KPNA5, TROAP, TAGLN, RNF19B, MGST2, TIMM9, XPO5, RNF213, CKB, EPB41L3, SULF2, MFSD1, ARF4, CSNK2A2, IGF1R, MASTL, PGAM1, CDK5, AMDHD2, NEDD8, UVRAG, ITGA4, MRPS24, CLPTM1, ANP32E, PMEPA1, CUZD1, FTH1, VAMP5, AGO3, BAG1, MPRIP, SLC39A13, NFE2L3, TMED7-TICAM2, HOXB7, TTC19, BHLHE40, EIF5, S1PR2, H2AC6, CRADD, INPP5A, ADAM17, ARRB1, KIFC2, CEP55, B3GNT5, HIP1, NAMPT, PKD1, ZNF618, OGFRL1, MT1F, ZNF768, PRKCE, C1orf35, ECSCR, GADD45A, ASB1, MED26, YES1, ORC6, MRPL36, NCOA5, HAUS2, GINS2, RUFY1, COL4A2, SYVN1, TMEM263, HNRNPH2, TNIP1, SLC43A3, HECW2, SIRT7, ME2, PEX19, PLCL2, TRAF3, H3C7, NPIPB5, SFXN1, TRAF6, PLSCR4, PYGB, SEPTIN9, PPP1R14A, TMED9, RPA3, IRF9, ATP13A2, HES4, ZBTB7B, CLCN7, PDE2A, LRSAM1, CALM2, CDR2L, KLF6, ENG, NFYB, ZSWIM8, LTA4H, NUDT16L1, ADNP2, HPS1, PARP11, MAP2, CCNL1, H3C10, FAM3C, NAV1, FN1, H3C15, SERINC3, MAP3K20, C1orf54, ITGA6, CASKIN2, HTRA1, ATXN1L, MYD88, ARID5B, LAMA4, ATF7IP, ZNF622, FLRT2, TSLIG3A, GPRC5A, MRAS, WTAP, COPB2, TYMP, PSME2, CLIP4, LIAS, PLAUR, SMPD1, GAA, PLEKHO1, RPUSD1, KANK2, TJAP1, NFKBIA, BRPF3, TRIM69, MMRN1, ASF1B, YEATS2, CD63, SLC12A7, MAN2A2, AP1S3, CMTM7, MAP1LC3B, TBL1X, KCNG1, VPS26B, GRINA, INHBA, CISD1, SLC9A1, ETS2, NUB1, ITGAV, STOML1, BCL2L12, DDX60L, H1-4, TPM2, MACROD1, HMGA1, TIPE3, COL1A2, ZNF267, PPT2, TRAF2, MN1, FBXO5, CPEB4, SYNPO, KRCC1, PLEKHG5, SGPP1, PTPRJ, TUBB, NXN, COL1A1, RARG, CALD1, PDRG1, RPN1, PLEKHF1, LIPA, TRIB3, SLC16A3, UPP1, NCOA7, ZNF316, OTUD7B, RAC3, SIX5, SCD5, ENTPD6, SDCBP, ALAD, CTPS1, CSRP2, SLC30A1, SLC25A28, NDUFB11, PRR14, RNASEH2A, TNFRSF14, TRIM65, CDK17, H4C8, NCK1, MANF, POLR3C, NECTIN3, ASAH2B, HNRNPA1, BCL3, BNIP3, NAPB, USP36, KLF13, SYTL4, ZNF598, H4C9, S1PR1, LMAN2, CBR3, SLC25A29, KDM6B, TPX2, STMN1, MICOS10, GLCE, FNIP1, HMGN2, PIR, CCDC107, CCN1, KIAA2013, ANKMY1, H4C1, SMYD2, RPL37, GJA1, PHYKPL, RICTOR, MCUB, TTLL5, SPSB1, LDHB, LMO7, FLNB, BTG1, TPI1, FOXN2, TJP2, NLGN4Y, P3H1, PDIA4, UBE2T, KDELR3, RPGRIP1L, UGCG, SIDT2, RAB24, GCLM, TMEM62, ABHD17A, ATP11A, EFNA1, ZBTB43, VPS8, ACTB, ZNF852, GFOD2, MCM6, CAVIN1, DYSF, PLPP3, TUBB4B, WASF1, TRIM47, UBXN6, POLD3, NAV2, SACK1G, NPTX1, EMILIN2, MAPK12, EFEMP2, BACE2, TASOR2, DDX41, LFNG, ZNF320, SLC35A2, PSMB3, CDKN2B, CCNB2, GBP1, YPEL5, PSMC3IP, KIF20A, TPGS2, PLAT, GATAD2A, RESF1, CTXN1, PIN4, RAB43, FBXW7, MARVELD1, C5orf15, IRF2, RCBTB2, PDLIM3, ZNF587B, NSUN4, RELL1, EIF2B3, FAM219A, ATXN2L, SFI1, PTGR3, ACER3, CCDC28B, PIGS, HMGCR, WDFY1, NCAPG, SH3BP5, CSRNP2, EEF1A2, SKA2, CRYAB, FMR1, MT-ND4L, NF2, SELENOM, FKBP5, TNFRSF10C, NSMAF, ME3, RAB30, FBLIM1, FAM241A, BCOR, KDELR1, DIXDC1, CCBE1, TMEM161A, NRN1, LGALS3BP, STEAP3, ERGIC2, SERPINB10, TBX18, ISG20, ANXA11, FEN1, ERAP1, PPP1R7, TBKBP1, ICA1, SLC50A1, GPC1, EIF2AK2, ENTPD7, CALHM2, KRT7, PDGFB, UBB, COL4A1, CPT1A, EPB41L5, PRRC2B, KLHL2, SNCA, DOK4, TGFBI, GLIS3, PRRG1, SWT1, ATP6V0A2, SLC41A2, ABI3, RMC1, LIN7C, BMP1, LPCAT4, NUS1, LRIF1, SRPRB, ANXA3, RASSF8, PEX2, ANAPC15, MET, SGIP1, HNRNPH3, TRIM39, AJUBA, HNRNPA3, SETD9, H4C5, SLC6A9, TSPYL4, DCP1A, HAVCR2, CLU, APOBEC3G, ERRFI1, HSPA9, CITED4, RUVBL2, MED7, LRRC70, TFPI2, GLIPR1, FSCN1, CAMSAP1, IP6K1, HCLS1, ZBTB20, H2BC11, ELL2, GUCD1, MAP4K2, PARP10, MAGEH1, SESN2, SPCS1, PLEKHA2, PKMYT1, GORAB, NT5DC2, H2AC21, ELK4, EPS8, PCLAF, PSMB10, LMNA, TCEAL8, FLYWCH1, FHOD1, STIMATE-MUSTN1, APOL2, DDAH1, CD2AP, GMFG, PML, KCTD21, PLTP, RAD51AP1, PNPT1, CYLD, NOP14, DHX40, IGFBP4, DTNBP1, SH2D3C, SMCHD1, AP1AR, LYL1, PDZD11, PLAAT3, DIPK2A, H2BC5, ALG3, TNFRSF10B, SLC35D2, NBEAL2, MAP1A, SUPV3L1, SYDE1, TMEM255B, ZNF609, PRDX4, TAP1, PREX2, DLGAP4, C12orf75, TMCO1, CBL, VEZF1, PARK7, HELZ2, ANKRD37, TMEM156, SH3BP2, HAUS8, EID1, ACAT2, CHSY1, COL6A1, P4HA1, DNAJA1, ELK3, DNAH14, RABAC1, LMBR1L, CCSAP, MICAL3, SMAD6, PKM, GPX1, SIX1, CNRIP1, STK17B, SPHK1, RIMOC1, COG6, COL6A2, LRP11, SIPA1L2, TEK, TCEAL3, CKAP2L, ANG, CASP4, PTGS2, MARCHF3, VEGFC, PLD1, PMAIP1, CAT, PLCB3, PCYOX1, MYLIP, LMBRD1, BLOC1S4, PCGF5, DCTN3, AKTIP, TRIM56, INTS6, DOK1, CREM, ERLIN2, LRP12, TFRC, TSPAN31, ARHGAP1, ZNF555, MANSC1, KIFC1, URGCP-MRPS24, HMGCL, PPIB, UHRF1, SNX21, RRP1B, ZNF107, RFLNA, KIF23, MPDU1, AP5Z1, ABHD14A, MED22, SEC62, SERINC1, USP25, SPDL1, CHKB, SLC35G2, SLFN11, SLC35B2, NFIB, TUSC3, SYNJ2, CRYZ, VPS37C, APEH, SYT1, ERV3-1, FADS2, HES1, NOP56, EHD4, GCAT, NDUFS5, NCK2, TLE1, DHFR, H3-3A, CLDN1, IDH3G, RBCK1, CDC50A, PLOD1, SAMD4A, EPM2AIP1, FPGS, CREB3L2, PTCHD4, CCDC9B, ANKHD1-EIF4EBP3, ZRANB2, CNP, CEP68, SLC25A37, KDM7A, MAGED4, B3GAT3, MDH1, ZC3HAV1, IFI30, PRICKLE3, ADAM19, ZDHHC16, ZNF185, KCTD20, STAT1, LOX, FTO, GIMAP6, LRBA, HMOX1, BTN2A2, DCP2, KDM6A, DNAAF2, NEGR1, FUS, COL5A2, PLEKHG4, ADGRL4, TTC28, GANC, SP4, TUBA1B, SLC25A17, UNC93B1, SP140L, LYSET, OSBPL10, FBXO7, KALRN, RNF149, CYB5R1, ANKIB1, SRSF3, RPL24, TREX1, RBM43, ZFP36L2, TRPM7, PHACTR4, ENDOG, ZNF121, NFAT5, ATP8B1, B3GALNT1, ZSWIM4, NCOA1, ZC3H7B, C21orf91, NREP, UQCC3, SH2B3, APLF, C11orf24, ECPAS, CCDC93, ZNF668, SFT2D1, HSPE1-MOB4, ABHD5, PKD2, IGFBP6, TCF4, PDHB, TCN2, C1QTNF6, PARP14, CEP57, SLC25A33, PRKAR2B, KLF11, CENPW, TET3, CBARP, RHOF, CYB561D2, THTPA, ELOB, P2RX4, NEK7, HJURP, GALNT2, ABCC2, TENT2, ANGPTL4, SH3RF1, SLC39A10, MAPRE3, GAS6, FRMD4B, FRMD6, RGMB, SPATA18, GET4, MIF, PXDC1, TAX1BP3, CORO7-PAM16, MLLT11, SH3BGRL3, DNAJC1, TAF8, ARHGEF28, ISYNA1, RASSF1, KIF13B, CNTLN, STK24, RIF1, TMEM268, MGA, H2AC12, PDGFA, MLLT6, PPP1R3C, ZNFX1, POLR1E, GOLM1, RNF31, LBH, FLOT2, TNIP2, NGLY1, CEP164, SFXN3, CHSY3, KCTD11, SAT1, FKBP10, TUT1, TNFAIP2, TICAM2, PRSS12, BPNT1, ADAMTS1, ZNF205, NEXN, AK5, TIMP1, TIE1, PRAF2, THSD4, AURKA, ULK3, EPHA2, ILKAP, H2BC15, F11R, MAD2L1, MSL3, ZWINT, CLEC2B, HIVEP1, USP3, ARPC1A, AFAP1L1, DGKH, CCNK, ILRUN, ANLN, RAB9A, CENPA, ZFYVE26, MCM2, TUBE1, UBE2C, PLEKHO2, REST, ITGA1, CREBRF, H2AX, RPL22L1, IST1, NHSL3, JMJD8, ATF4, PCBD2, H2BC14, CNPY2, EPB41, HLTF, CDYL2, MGLL, UTRN, SLC11A2, RIN2, SEZ6L2, DOCK5, SEC14L1, CSRNP1, VKORC1, CCDC122, EXOC6, STEAP1, TTC17, PLOD2, TINF2, UPF3B, CYB561, NOD1, PPP1R16B, CASP7, TNFAIP8, SLC39A7, ITGB5, KDSR, CAP2, ACACA, SNRNP25, HPF1, TRIM26, DDIT4, MED12, TMEM214, HSPB1, RAB3D, B4GALT7, HOXB3, ZNF664, SIK1, RFFL, FKBP11, AHNAK, IFI16, RPP40, BNC1, DAGLB, MORF4L2, MOV10, PCDH10, C17orf67, CDCA8, YIPF2, CENPM, ABRAXAS1, PRKCH, IRS1, SYNC, SENP5, CHKA, CTSO, ZFP62, MSRA, ST7, NDUFC2-KCTD14, GRN, GOLIM4, KIF11, MOCS1, CNKSR3, NDUFB6, KDR, HLA-C, H2BC18, POPDC1, SAMD9, ZBTB24, H2AC18, SLC1A1, GPATCH11, SPRED1, CAP1, PRKX, VRK2, PCBP4, PIK3R2, IFI27L2, SIAH1, MTERF3, PPME1, PPP1R15A, ATP2B4, FAM135A, AARS1, H2BC13, BAZ1A, PGK1, CHIC2, FAM8A1, GBP3, CXCL2, MFNG, KLHL29, ATF5, MCMBP, CD276, TAMALIN, HMGB3, H2AC7, ZBTB25, NIPAL3, TNFSF4, RACGAP1, H2BC3, PRSS3, SRSF7, COX11, ARHGEF15, FKBP14, SQSTM1, PHF11, ARL6IP1, FBN1, WDR81, SNRPA1, B4GALT4, SURF4, ADAMTSL1, TBP, ZHX3, ISG15, ZFP41, TXNRD2, BCAM, RRAGA, DEPDC1, CGAS, SERPINB9, GADD45GIP1, DDIT3, PRRC2C, LAYN, CENPF, PLK3, TAB2, FLCN, CXCL8, BAZ2A, AIFM1, PDP1, PCMTD1, DTNA, LDOC1, ADD3, TRIM22, RCAN1, WDR76, NDC80, ZC2HC1A, DPH7, NUPR1, CEBPG, RNF121, PFN2, GNPNAT1, ICAM3, SYT14, MAPK11, RAPGEF1, MCL1, OTUD4, H4C11, LAP3, UBL5, UBE2B, NRIP3, TUBG2, C1orf198, SH3BGRL2, METTL25B, IRF7, INTS15, CLSPN, HS6ST1, RAB31, ANXA6, WNK1, RAB29, BMI1, HOOK2, TYRO3, SHCBP1, NUCKS1, RGS4, TMEM47, TOX2, DDX59, GPRIN1, PTTG1, ZNF48, CD274, ARHGAP39, ZNF775, TYW5, HYPK, PHLDA1, HHEX, CENPK, MACIR, SLC2A6, KDELR2, UBE2L6, LTBP1, ACTR2, CNOT6L, UBA5, SLC39A6, ZNF460, H3C12, EMC10, ACVRL1, COX16, RLF, GOLT1B, ARL4A, DUSP14, GASK1B, CYBA, NPC2, EVI5L, CHCHD1, FARP1, ESX1, CASP3, RIPK1, DDX10, RASIP1, EDEM3, FHL3, TMTC3, PFDN1, PBX3, APPL2, E2F7, PKIA, MAP2K1, CDC42EP3, LAPTM4B, PFDN4, SPC24, KLF3, H4C4, TMEM44, TTC7B, PSMD12, TRIM35, ITM2C, PDE4DIP, ID3, SDF2L1, ZBTB10, LIMD2, TAPBP, MAP4K4, GLA, MYEF2, TGFBR2, RGS12, IQCB1, HIF1A, CWC15, SARNP, DYRK3, PLK2, MTMR10, TNFRSF21, TGIF2-RAB5IF, JAG2, RGL1, PRTFDC1, SH3KBP1, NXT1, ZNF800, HES2, ZNF628, GATAD1, CPLANE1, MPC2, MRGBP, SERPINB8, CARD6, PARP4, ENDOD1, CDV3, ATPAF2, ST6GAL1, PRPS1, SPCS2, SCARB2, AIP, SNRK, IK, NDN, ITGA3, JUNB, USP12, NRCAM, ERC1, ITPK1, MICOS10-NBL1, SYNGR2, DERL2, MICA, CARD16, SSR1, FOXP1, UBE2Z, NR1D2, CMTR1, H2AC4, NPC1, PLSCR1, PRDX2, CSNK1G1, PRMT5, INAFM2, DDR2, SPRED2, HSPE1, PATL1, PLIN2, NOTCH4, EIF2AK3, CDCA7L, FAM76B, LRIG3, COX18, RAB1A, OPA3, PDXP, NFATC1, OSBPL3, ADGRL2, ZDHHC14, GOT1, CCL2, CXCL12, MITD1, EIF4A2, CARD10, TNFRSF1B, FBXO10, TBX1, FLI1, ARSJ, PPM1K, PRMT2IP, VPS13D, ATG9A, DUSP23, LY6K, HSPG2, HDDC3, RECK, FKBP1B, ANKRD36B, OGFR, MT1E, SOCS3, FAM167A, NBN, LRRC75B, SEC61G, PTPN12, NCAPG2, TMED2, RAD51, RTL8C, GMPPA, KLF4, GPI, ARHGEF17, SERPINB1, H4C6, ASPHD1, CALM3, ADAM15, HAUS4, MTURN, BMP2K, ESAM, LARP1, ZNF28, OPTN, SLC40A1, TSPO, ALDOA, TRAPPC6A, ETV6, SUOX, POMP, MEIS2, ERO1A, CLDN11, PARD3, DKK3, CDCA5, CORO7, ASAP1, FGF5, OXSR1, RFC5, FAM76A, LPIN1, GCLC, ZNF469, NINJ1, DSE, GNPDA1, H2AC16, H4C3, FES, CARS2, HPS4, POLR1B, NFKBIE, METTL4, SHE, EMCN, RAB34, NME4, TCTA, CHTF18, NSG1, MAFF, CDCA2, RNF138, WDR90, MED27, FAM107B, FSTL1, RRM1, NLRC5, OTULIN, ABCC4, MYO9B, DSP, JUP, WDR54, TIFA, IAH1, YIPF5, ADH5, CAPN10, ECM1, CNTNAP1, VEPH1, PLXNB2, ROBO4, FAM89B, FMNL2, COX8A, PHIP, C12orf57, SLFN5, SQLE, SZRD1, TIMM17B, ERCC2, RBX1, TRIM5, APAF1, UACA, SDC2, LSG1, FAM24B, H2AC17, EIF4E2, RFC3, KMT2A, JAK1, KAT6B, HLA-A, RNF2, MOB1A, CYSTM1, MCFD2, ANO10, RNF13, SMAP2, CDH5, TEP1, CFAP45, AFF1, CRTC3, RALA, TECPR2, IL32, DAB2IP, NOTCH1, MYCBP2, MDK, ATG5, DGLUCY, SEMA4B, MT2A, TMED7, CXCL1, TMEM216, SSR2, FAT1, GTF2H5, NOVA2, HMBOX1, CYTL1, PALLD, NTM, ARF5, TGFBR1, BNIP3L, AGTRAP, PELO, SAMHD1, CELF2, BCLAF3, ABCG1, BAHD1, STX17, TXNDC15, TGIF1, OAT, KRT18, HDDC2, POC1B-GALNT4, GPX4, FKBP7, ANTXR1, KCNMA1, LIFR, KLHL8, ZC3H12C, PPCDC, ATP6V0A1, H2BC17, SLC8B1, COX17, MED25, SIAE, PDS5A, CRELD2, DENND3, NFKB2, MRPL27, FOXC2, TMED3, CBX1, TRIM16, FAM111A, B3GNT2, ANKRD13A, AFTPH, NDUFB2, EMP3, ETV4, LAMC2, DPCD, UQCRB, JADE3, TGIF2, ATP6AP2, CCND1, SLC35B3, SRFBP1, RNF215, IFI6, CORO1C, CHST3, CCNA2, SRD5A3, IFITM2, PGRMC2, ADIRF, KLF2, CNOT10, SMURF2, TP53, H3C11, CYYR1, TICAM1, HOXD8, C16orf95, SOCS1, TIMM10, VWF, WHAMM, ACTN4, WDR35, PARP6, USP24, ELOVL6, N4BP1, A4GALT, KCTD9, GSDMD, UBALD2, MYCT1, TMC6, AEBP1, STMP1, PTPRK, CD93, MMP1, ECI1, ELAPOR2, FYCO1, SEPTIN11, PSMC2, MCRIP1, GNA13, XYLT2, PRKDC, DENND5A, NT5C3A, COXFA4, ZBTB2, TEX30, FNBP4, RIPOR1, SLC35F2, TRIM11, MVD, ZSWIM6, RRBP1, SLK, MECOM, ARHGAP22, PLXNA3, TNFSF10, ADORA2B, ZFYVE16, DTD2, RGS20, HYLS1, ALDH18A1, SMAGP, DOCK6, DNAJA4, EDEM2, MEF2A, KRT19, GATA2, JARID2, MIIP, IFITM3, ENO2, IFRD1, PHACTR2, DLGAP5, SLC7A2, FN3K, MEDAG, SEC23A, POP5, NHSL1, IQGAP3, CFLAR, TRAM2, DEF8, GNS, NID1, DHRS7B, H1-3, PANK4, GAN, ZNF655, WNK4, ANKLE2, ENKD1, GTPBP1, SNAPC3, PSMD2, ZFYVE28, EVA1C, BRD4, MON1A, SPEN, MORF4L1, SSR3, TMEM54, MXI1, FKBP9, UTP3, SERPINB2, AURKB, CD59, TRAPPC5, CMTM3, ITGB1, YIF1B, YAP1, WASHC2C, TTC3, CDC42EP1, LACC1, BTG3, MOK, TRIM68, TTLL7, BTG2, TAP2, IL6, VLDLR, SQOR, LNPK, NFE2L2, EFCAB11, SASH1, CD47, RALGAPA1, CENPO, PGRMC1, PRDX1, PSMB8, PPP1R13B, ERN1, NDFIP2, GMFB, COX19, ABHD12, NDUFB3, YPEL2, AMMECR1, ITGA2, CARD8, CNDP2, ARHGAP21, PEDS1-UBE2V1, TOR4A, THBD, NDEL1, DMD, MELTF, TAL1, DOCK9, STARD10, DNPEP, CD40, DENND4B, GIGYF1, ICAM2, GMPR, SOX7, ANAPC11, RAPH1, CEBPB, GRAPL, RND1, PTGFRN, NXF1, PRELID3A, NAPA, A1BG, PTPN2, MYL9, UGDH, H2AC15, NRIP1, ZXDC, RNASE4, VPS9D1, MT1X, CASP1, TMEM170A, COL8A1, HNRNPM, SH3RF3, TNFRSF10D, ZNF93, HSPA8, CD68, CHCHD6, ADGRG1, PKN1, TMEM101, TUBA1C, MFGE8, RAC2, IFI44, HOMEZ, ACTA2, EDIL3, SLC35E1, APP, DOLK, UAP1L1, WDR59, KLF10, MRPL41, LITAF, TMEM165, PGM1, CLK1, MYL6, ZDHHC21, FBXL7, H4C2, ITPR3, CSF2RB, GIT1, FGD5, HSP90AA1, MB21D2, P3H4, NME1, STAT2, PLA2G12A, SEMA3A, GSTA4, ADRB2, NPTN, KCTD10, TK1, GEMIN8, PPIF, NUAK2, IER3, ATF6, TBL3, CDK1, ZFAND2A, ERBB2, LAPTM5, ITPKB, PDIA3, CAVIN2, GPX8, ZNF846, STEAP1B, SEC24D, DOCK4, NTN4, RFC4, TXNRD1, DDA1, PUS7L, ARL5B, NDST1, WDR75, FABP4, H2AC8, H3C1, MAP3K5, CDK2AP1, IGFBP3, PRKD2, ELF1, PRRC1, TRIM21, S1PR3, SDSL, PANK2, LRRC28, AKT2, LMNB1, ACBD3, ALG14, DCXR, BGN, NOL4L, TCF19, SDF2, TGFBRAP1, KIF20B, REPIN1, ZNF581, CALR, C1orf115, SYNE2, RHBDD2, PISD, PLK1, H3C4, DTX3L, ZNF844, MINDY4, ZFP36L1, NFKBIL1, P3H2, IFIT5, ATE1, ADPGK, STK38L, MIB1, FBN2, PTPDC1, PPP1R3B, MLEC, DUSP1, STC2, NUF2, POFUT2, NUSAP1, PIK3R1, ESM1, FAM174A, CTNS, CCDC34, PMM1, CD44, ZNF354A, H3C2, RPS9, PDIA6, SLC6A15, LGALS8, SLC17A9, FAM114A1, DRAM1, H4C12, H2AC13, PPARD, NFIL3, TUBA1A, H1-0, HOXD3, HMGB1, NDUFS8, SEMA6B, RNF26, RAD9A, IKBIP, PPIC, SAMD9L, DIAPH3, STAB1, ARPC5, THAP4, MRPS28, SIRT5, HMGN3, SLC48A1, NDUFC2, INPP5F, LOXL2, SHANK3, HLA-B, BIRC5, BEX4, GLG1, HSP90B1, FADS3, INSIG2, IFI27, EVC2, JKAMP, CHPF2, FBXL6, SLC35F6, CLEC11A, TANC1, MAST4, EGLN1, POPDC3, PRR7, NRP2, RPS29, ZNF621, CDKN1A, ZNF790, KPNA2, HILPDA, AHR, STC1, ADPRS, SRA1, FBXO6, STIMATE, MYO5A, SHFL, NID2, DAB2, AKIP1, CCDC174, TWSG1, SCLT1, STX3, NUDT1, SAP130, DENND2B, ZNF106, NKX3-1, MYCBP, TNFRSF6B, PALM2AKAP2, ICAM1, CAB39L, SNRNP27, PLA2G15, APBA3, ARRDC2, MPZL2, ARLN, CTNNA1, UBXN1, PRC1, IL4I1, H3C3, GAMT, USP19, ANKRD36, GAB2, SEMA3C, ZNF438, DKK1, FSTL3, TIPE1, QPCT, TOP6BL, COPS7B, NR1D1, XIAP, CEBPD, STAT5B, RHBDD3, AGPAT1, NUDT15, PDCD2L, CTSC, PLAGL2, MMP2, SMC6, ETFB, FLT1, RANBP3, ATF3, OSMR, DPYSL2, PALB2, CLCF1, H4C13, PCBD1, MMP14, ZNF71, FAM168A, NRG1, P3H3, FAM162A, TMED8, ZNF521, LZTS3, TOGARAM1, KLHL24, LY6E, NUDT14, PGBD3, DYRK2, MIEF2, BCAR1, RIN1, METTL8, C1D, OSGIN2, CYTH3, SENP1, SOD2, TRIM25, SOCS2, TSPAN18, ATG2A, ECT2, DHCR7, TGFB1, ATP6V1B2, FRMD4A, H2AC11, ZNF75A, RIPK2, PIGK, SAR1A, MSX1, NMI, TXLNG, RCN3, PER1, ZNF773, WDR20, CATSPERQ, RPS6KA2, PLEKHA4, H2BC9, POFUT4, NFKBIB, FGD4, CYTH1, ORAI1, MBTPS1, IGFBP7, PLA2G4C, P4HA2, RCBTB1, REV1, TECR, SLC25A13, PSMC3, ATP5MC3, USF1, CYB5R3, TPP1, ZNF696, CBFA2T2, EGFL7, MPZL1, MXRA7, ERGIC1, DENND4A, CPOX, SMAD1, ERLEC1, LDHA, ASPH, TRPV2, GTPBP2, MYO6, APOBEC3F, RASSF3, TDRD7, TP53INP1, PELI1, CLUH, TNC, DGCR2, SLC38A1, NCLN, RRM2, GYPC, TPM1, PIM3, RBPJ, HERC3, RPL36AL, MACF1, MCAM, KLHL21, LACTB2, SKIC8, SP100, OSTC, PSME1, MICALL1, DCAF6, RTCA, KIF13A, ZC3H8, TNPO1, TUFT1, RIGI, GOLM2, TLK2, RPP25, NCAPD3, SLC2A1, FZD4, RHBDF2, NRDC, LCLAT1, PEDS1, MEX3B, FLOT1, DLG1, XRN1, ZFP90, SPSB3, METTL21A, ENC1, AP1S1, CDC42EP5, JADE2, KIF22, CDK6, GDF15, RALGAPA2, DCBLD1, SLFN12, DNMT3A, TRIP13, S100A11, MLLT3, LAMA5, CDC20, CLASRP, RHOQ, LAPTM4A, CBX4, WARS1, QSOX1, GTF2IRD1, HEG1, ZNF200, UBR3, LSM7, CDCA3, VSIG10, B3GALT6, UQCR10, NCOA6, SCFD2, PRDM4, GLO1, SCARA3, HYI, TNFSF18, POPDC2, IRF1, KANSL3, CALU, RABGEF1, TNS1, AKAP17A, P4HB, CCNA1, RRAGC, EFNB1, AAR2, ANKRD23, TTC39B, SMG1, SLC7A11, RTL8B, SCARF1, ERAP2, INPP5K, RNF145, SP110, AK4, EIF4EBP2, PEAR1, DUS4L, MKNK1, H3C6, SCP2, IPMK, HS1BP3, MTCL2, UHRF2, BMAL2, ZNF697, ATP1B1, RNASEH2C, ZNF101, TTPAL, ARID5A, BBC3, CRTAP, PAPSS2, MAGED2, PBK, PGD, CDKN3, SOX13, RFX7, GLT8D1, SKP1, TXNL4B, ZNF24, RMND5A, SEC61B, SNCG, PIWIL4, UGP2, EGFR, NFKB1, ARHGAP11A, ECI2, DNAJB4, MXD1, TOP1MT, TMEM69, NIBAN1, SERTAD2, SKAP2, LXN, B2M, SPRYD3, ARL3, SEPTIN10, TUBB2A, ALKBH5, HIGD1A, METTL26, PRXL2A, HEY2, CCN2, EXOSC6, TGFB2, PRKAB1, MTFR1L, COL5A1, SOX12, ZNF333, ERCC6, SKP2, TMEM171, TBL2, TMEM175, CNN2, DIP2C, FAM171B, SVIL, ZNF117, H2AC14, ME1, PDGFC, PARVB, PTPRF, RNASET2, NME2, PABPC1, GPR180, ITGB3, RNF166, MLKL, CCNJ, TM6SF1, FST, AGRN, TMEM192, COX7A1, AFDN, SUCLA2, SELENOW, GLI3, ZDBF2
